Paper: PMC8192185
Source: Rummagene, which extracts columns of genes from supplementary tables. Genes are given as human symbols even where the study used another organism, and not in the table's order.

Column: JIR2021-9960905.nxml--ID
Caption: We determined the top **2**  The module and gene significance for CD8+ T cell-related genes in the magenta moduleNKG7CST7GZMACCL5CXCL9HCSTCD3DCD2CALHM6GMFGMZB1C1QAPIM2CD3EC1QBIGLL5CORO1AAIF1C1QCJCHAIN
Genes (20): CORO1A, CD2, AIF1, IGLL5, GMFG, CXCL9, C1QB, PIM2, C1QA, NKG7, CALHM6, JCHAIN, CST7, CD3E, GZMA, CD3D, CCL5, HCST, MZB1, C1QC
